Paper: PMC7898708
Source: Rummagene, which extracts columns of genes from supplementary tables. Genes are given as human symbols even where the study used another organism, and not in the table's order.

Column: BDD-42-12.nxml--Formulation_ID
Caption: ZP‐PLGA PNPs were formulated via a simple emulsification–solvent evaporation technique (Khan et al., 20**1**)  Formulation parameters for ZP‐PLGA NPsF1F2F3F4F5F6F7
Genes (5): ATP5PF, F2, F3, F5, F7
